Gene lists read by software from the paper's tables and supplementary files (Rummagene). Names were converted to human gene symbols, whatever the organism studied; row order is not kept.

Genes (7): RPS13 NEK3 NEK4 CD27 NEK5 PRRT2 NEK8
Column: viruses-13-00743.nxml--Position
Caption: phosphorylation by kinases, including the above-mentioned p85-PIK3 and other kinases involved in cell-cycle regulation (**Table 3**)  NS5A domain-1 mutations associated with the acquisition of novel phosphorylation sites by the in silico prediction modelT14NEK3NEK5NEK8S13T122PDGF-Rp85-PI3KT134PKCNEK4

Paper: PMC8146897
